Paper: PMC4297601
Gene lists read by software from the paper's tables and supplementary files (Rummagene). Names were converted to human gene symbols, whatever the organism studied; row order is not kept.

Column: v1.xml-Table_II-Gene_name
Genes (12): ADRA1B, BDNF, CAPNS1, DLG4, GAPDH, GRIA1, GRIA2, GRIA3, GRIA4, GRIN1, NTF3, TUBB4B
